Gene lists read by software from the paper's tables and supplementary files (Rummagene). Names were converted to human gene symbols, whatever the organism studied; row order is not kept.

Genes (14): ACADVL, ASIP, BOLA1, CLMP, CNTN2, CTSS, GSK3A, IRF3, KRT5, LILRA5, SHANK3, SHBG, STX8, TNFSF8
Column: 42003_2024_Article_6538.nxml-Table_1-Proteins; 42003_2024_Article_6538.nxml-Table_3-Proteins; 42003_2024_6538_MOESM1_ESM.pdf-1-Proteins

Genes (15): ACADVL, ASIP, BOLA1, CLMP, CNTN2, CTSS, GSK3A, IRF3, KRT5, LILRA5, SERPINB3, SHANK3, SHBG, STX8, TNFSF8
Column: 42003_2024_Article_6538.nxml-Table_2-Proteins

Genes (27): ACBD6, ANGPTL3, APMAP, APRT, CLMP, CSF2RB, EIF2B1, ENO2, HTN3, MCL1, MSMB, MXRA8, NPDC1, NUCB1, PCDH9, PDGFRA, PGLYRP3, PLCG2, PTGDS, RPN1, SCARA5, SIGLEC12, SLITRK3, SMAD2, STAT3, STAT6, TMEM190
Column: 42003_2024_6538_MOESM3_ESM.pdf-0-Proteins

Genes (24): ACE, APLP2, B4GALT6, CLEC4G, EBI3, GALNT13, GNPTG, GNRH2, HHIP, HTATIP2, LINGO3, MSMB, NTM, OSMR, PILRA, PLA2R1, PROK2, SERPINB1, SERPINH1, SFTPB, SIGLEC15, SMPD1, STX8, SYK
Column: 42003_2024_6538_MOESM3_ESM.pdf-1-MSMB

Genes (21): ANGPTL1, CD58, CHI3L1, CLEC12A, CYB5D2, GNGT2, HSPB1, KIAA1549L, KLK13, KRT5, MTRF1L, PDXK, PLA2R1, PLD3, REG4, SPATA20, SPINK7, SRL, SVEP1, TINAGL1, UCMA
Column: 42003_2024_6538_MOESM3_ESM.pdf-2-PLA2R1

Genes (30): ADH5, ADH7, ARHGAP25, ASL, BLVRA, COL6A3, CREB3L4, CYB5A, FAH, FGFBP3, GSTT2B, NAGPA, NT5C2, PCBD1, PCOLCE, PDLIM1, PYGL, QDPR, RECQL, RRM1, SELPLG, SYK, TALDO1, TBCE, TBL2, TNR, TXNDC5, TYMP, UROS, WFDC2
Column: 42003_2024_6538_MOESM3_ESM.pdf-3-COL6A3

Genes (32): AARS1, AGFG1, ALDH3A1, APOL1, ARHGAP1, BPGM, CAPZA1, CBL, CCM2, CD59, CHST9, CLINT1, CRABP2, DAPP1, DYNLL2, EGFLAM, EVL, FABP1, FKBP1B, GGA3, HMBS, LCN1, MAP1LC3B, RPIA, S100A2, SARS2, SHMT1, SMAP1, SRI, TAGLN2, VPS4A, VSIR
Column: 42003_2024_6538_MOESM3_ESM.pdf-4-GALK1

Genes (26): CACYBP, CALCOCO2, CBR1, CCDC50, CCT5, CLIC5, DARS2, GABARAPL2, GLRX2, GSTO1, HIBCH, HPGDS, MAPRE1, MAX, NT5C, PDCD5, PDLIM4, PLEKHA1, PPIH, RAD23B, RNPEP, SAT2, SMTN, TAX1BP3, TNFAIP8, UBASH3B
Column: 42003_2024_6538_MOESM3_ESM.pdf-5-APOF

Genes (35): ACYP2, AP1G2, ARL3, ARRB1, CRAT, DARS1, DDX6, DECR1, ECH1, ECI2, FERMT3, FLII, GCA, GMFG, INPP5B, KIFBP, KLC1, KYAT3, LANCL2, MTHFD1, NEK7, OLA1, PIP4K2A, PLEKHA7, PPM1A, PSMB1, PTGFRN, RFK, RPE, S100A6, SCIN, TESC, TRIM3, TSG101, UNC45A
Column: 42003_2024_6538_MOESM3_ESM.pdf-6-ARL3

Genes (16): CD177, DSC2, FAM3D, FLRT2, FLRT3, FSTL1, ISLR2, LUM, LYPD3, NEGR1, REG1A, RSPO3, SECTM1, SERPINA10, SMOC1, SPP1
Column: 42003_2024_6538_MOESM3_ESM.pdf-7-S100A6

Genes (29): ABLIM3, AP2A2, ARFIP1, ARHGAP45, ARHGEF25, B4GALT1, CHAD, EIF1AD, FH, GGA1, HDHD2, HK2, LTBP4, MAN1C1, MYOM2, NADK, NCK2, PCSK1, PPP2R5A, PRXL2A, PXDN, REXO2, SEMA5A, SHANK3, SPINK2, SWAP70, TMEM132D, USP8, ZYX
Column: 42003_2024_6538_MOESM3_ESM.pdf-8-HK2

Genes (26): ANXA2, APOBEC3G, CA10, CCL8, CCN4, CERT1, CROT, CSF1R, DPY30, ELANE, FCN2, FGFR3, FRZB, GNPNAT1, IFI16, IL12B, IL5RA, INHBA, INHBB, LAP3, NUDT12, PAK4, PRTN3, PSMD9, SULT1A3, TOLLIP
Column: 42003_2024_6538_MOESM3_ESM.pdf-9-PNKP

Genes (22): ADSS1, BDNF, C1QC, CARS1, CBR3, CNTFR, CRYZ, CST4, DEF6, GNMT, HBEGF, HSD17B14, IGFBP6, IL15RA, IL18R1, IL1RAP, KPNA6, LANCL1, NMRAL1, PKP2, PPFIA1, TNFAIP3
Column: 42003_2024_6538_MOESM3_ESM.pdf-10-TXNRD1

Genes (30): AMIGO2, ANXA7, C8G, CAPN2, CCDC134, CRLF1, CST6, DNAJC17, DOK2, EFNA3, EFNB2, EIF4B, IL1R2, ISG15, MESD, MTHFS, PIANP, PREP, RAB6B, RBP7, REG3A, RELT, RIDA, S100A4, SUMO3, THBS2, TNFRSF10D, VOPP1, VSIR, YWHAB
Column: 42003_2024_6538_MOESM3_ESM.pdf-11-MTHFS

Genes (21): APOA5, APOC1, BMPER, BOLA1, BPIFB1, CLIC4, CPB1, CRADD, FABP2, FABP4, FCGR3A, GAS6, GBP1, GSTM1, KL, KNG1, NRP2, SELENOM, TXNL4B, UNC5B, VWC2
Column: 42003_2024_6538_MOESM3_ESM.pdf-12-REG3A

Genes (24): AGRN, AMBP, ANPEP, AOC1, CD8A, CFHR1, COL9A1, DPP4, GM2A, GSTM1, HEXB, LDHA, LOXL3, LRP11, NT5E, PCSK2, PLTP, PNLIPRP2, PNP, REG3G, SERPINB5, SORD, TIMD4, VNN2
Column: 42003_2024_6538_MOESM3_ESM.pdf-13-GSTM1

Genes (22): ADH1C, ALAD, ATRN, BCHE, CD248, CES1, CLSTN1, CSRP1, DLD, EPHB4, FGFBP1, FOLR3, GLIPR2, GSS, LEFTY2, MSR1, NAGLU, NPTXR, PGAM2, PRSS8, SAA1, SAA4
Column: 42003_2024_6538_MOESM3_ESM.pdf-14-CES1

Genes (22): AMY2B, ANTXR2, CFHR2, CKMT1A, CNN1, CR2, ENPEP, FBLN5, FCN1, FCRLB, FOLR2, GC, GUSB, KLK14, MDH2, MUC16, NCAN, PRSS27, RNASE3, SLITRK1, TCN2, VIM
Column: 42003_2024_6538_MOESM3_ESM.pdf-15-MSR1

Genes (25): BTD, CFHR5, COL10A1, DKK2, FLT4, GPT, GPX1, HEXIM1, HSPG2, HTRA1, IGF2R, IL6R, INHBC, ITGA2, LAP3, LILRA2, LILRB3, LIN7B, MAPK9, NLGN1, PSG1, RBP4, SMOC2, TMEFF1, XCL2
Column: 42003_2024_6538_MOESM3_ESM.pdf-16-GC

Genes (25): A1BG, ACVRL1, AKR1B1, C1QTNF9, CDH17, DKKL1, ENO3, EPHA4, FAIM, GLRX3, GSN, KIRREL2, LGR4, LGR5, LRP10, LY75, MYOC, NID2, NUDT2, RSPO1, TEC, TLR1, TREM2, UNC5D, WIF1
Column: 42003_2024_6538_MOESM3_ESM.pdf-17-IGF2R

Genes (17): APOL3, ATXN3, CDCP1, COL6A1, COL6A2, ENGASE, GSTZ1, HDGF, LECT2, MAPRE2, NME4, NPPB, PDE5A, REG1B, SCO2, SCUBE3, SIGLEC5
Column: 42003_2024_6538_MOESM3_ESM.pdf-18-APOA1BP

Genes (26): ADAMTSL1, ANXA4, BLVRB, CADM2, CALCB, CD14, CNPY3, DBI, DCLK1, DDOST, ENPP2, GSTA1, GUK1, IRF3, KIR2DL3, LCP1, MDGA1, OGN, OMG, PDGFD, RAB5A, RNASET2, SEMA4A, SLITRK6, TCL1A, TLR3
Column: 42003_2024_6538_MOESM3_ESM.pdf-19-PHPT1

Genes (30): ABHD10, ACADM, ACAT2, ACOT13, ADH1A, AIDA, AKR1C3, ANXA11, APOA4, BDH2, CD46, CHMP2B, CP, EPHB1, GOLM1, HARS1, HSPA13, KREMEN1, MX1, NMI, PFKM, PTGR3, RAB21, RBM17, SFRP4, SH3BGRL3, STARD5, STMN1, TRIP10, UBE2K
Column: 42003_2024_6538_MOESM3_ESM.pdf-20-BDH2

Genes (30): ACAA1, BTN3A3, CAB39, CHMP2A, CRYBB1, DCXR, DNPH1, FIS1, FKBP4, HADH, HPCAL1, HSPH1, IDI1, IVD, MMAB, NCF1, NUDT5, OVCA2, PCNP, PMM2, PPP1R1A, PSME2, RHOC, SAR1A, SNUPN, TBCB, TP53I3, TPP1, UGDH, UGT1A1
Column: 42003_2024_6538_MOESM3_ESM.pdf-21-APOA4

Genes (25): ADH6, AKR7A3, ASF1A, BPHL, BPNT1, FAHD1, GCLM, IDI2, LDLRAP1, NANS, NMT2, NT5M, PCK1, PDCD6IP, PGLS, PPCS, PPME1, RTN4IP1, S100A14, S100A16, SUGT1, TARS1, THG1L, UBE2F, VAT1
Column: 42003_2024_6538_MOESM3_ESM.pdf-22-IMPA1

Genes (28): AKR1C4, AKR1D1, ALKBH3, ANXA7, ARF4, ASRGL1, CCL15, CMPK1, CNRIP1, CPLX1, CPOX, DECR2, DTD2, GLRX, GRHPR, HEBP1, IDH1, LGALSL, PDHX, PGP, PSAT1, PSMB4, RDX, RTP4, SELENOW, SH3GLB2, SRA1, ST13
Column: 42003_2024_6538_MOESM3_ESM.pdf-23-IL11RA

Genes (24): ADGRG1, AIF1L, AMY2A, AS3MT, CD68, CEACAM8, CHST4, CLSTN2, COL2A1, DDX19A, DNAJB4, GBP2, GREM1, GSTM4, HDAC2, HDGFL3, HS6ST3, ITLN1, ITPA, LRIG1, PPIC, PRSS3, SAA2, SERPINB13
Column: 42003_2024_6538_MOESM3_ESM.pdf-24-ARF4

Genes (27): ACAT1, ADK, ATOX1, CYB5R2, DDT, DTD1, GCDH, GLUL, GMPR, MTHFSD, NAP1L4, NT5C3B, PDAP1, PRPSAP2, RAB1A, SERPINB8, SERPINE2, SH3BGRL2, SLIT2, SPINK4, SRGN, STAMBP, TGM2, TGM4, UBLCP1, USP15, ZFAND1
Column: 42003_2024_6538_MOESM3_ESM.pdf-25-SLIT2

Genes (25): ACP3, BCAT2, CR1, DDAH1, DTYMK, ECI1, G3BP1, GMPR2, GSR, HAGH, HK3, KLB, MATN3, MDGA2, NPL, OLFM2, PARK7, PDCD6, RBP1, TSTD1, TXNDC12, UPP1, UROD, VEGFA, VPS26A
Column: 42003_2024_6538_MOESM3_ESM.pdf-26-ACADVL

Genes (19): APCS, C5, COL18A1, CXCL16, DOK2, F11, INHBA, JUND, KNG1, NT5C3A, PLAT, PLXNA4, PLXND1, PTGR1, SEZ6L, SFTPD, TCN1, TIMP2, TIMP3
Column: 42003_2024_6538_MOESM3_ESM.pdf-27-LRP4

Genes (23): ANGPT2, CCL21, CFI, CST3, EFNA4, EFNA5, ERBB3, GDI2, GFRA2, IGFBP3, IL10RB, IL12RB1, IL6ST, LAYN, MMP9, MPO, MRC1, NTRK3, PLAUR, PRKCA, ROR1, TNFRSF1A, TYRO3
Column: 42003_2024_6538_MOESM3_ESM.pdf-28-TIMP3

Genes (25): AGRP, ANGPT1, BCAM, C3, CCL25, CCL3L1, CDH5, CX3CL1, DCN, EGFR, HGF, IL16, KLK11, KLK8, MIA, MMP7, PF4, PLA2G2A, POR, PROS1, SHH, SIGLEC6, SIGLEC7, SPINT1, ULBP3
Column: 42003_2024_6538_MOESM3_ESM.pdf-29-TNFRSF17

Genes (26): APOE, BMP7, C5, C7, CCL14, CCL23, CCL28, CFD, CLEC11A, CNTN1, EDAR, GHR, MAP2K1, MAPK3, MDK, MET, NBL1, PROC, RAC1, SERPINA3, SERPINE1, SPINT2, TIE1, TNFSF15, UBE2I, VCAM1
Column: 42003_2024_6538_MOESM3_ESM.pdf-30-MET

Genes (22): CCL18, CCL23, CCL3, CD209, CXCL1, CXCL11, FGF2, IL17RA, IL18RAP, IL1R1, IL36R, JAM3, LGALS2, LGALS4, LSAMP, MBL2, MRC2, PDCD1LG2, SERPINF2, SIGLEC9, SPARC, TGFBR3
Column: 42003_2024_6538_MOESM3_ESM.pdf-31-LGALS4

Genes (22): ADAMTS5, APP, ARSB, C9, CD33, CD4, CXCL2, F10, HP, IDUA, IL18BP, IL2RA, LBP, LGALS3, NAAA, PRSS1, PTN, RARRES2, RETN, TNFRSF1B, TNFSF13B, VEGFC
Column: 42003_2024_6538_MOESM3_ESM.pdf-32-PTN

Genes (22): ACAN, ACP5, ADAMTS13, ASAH2, CCDC80, CTSA, CTSS, ENTPD1, F7, GNLY, GP6, HAPLN1, LTA4H, LYVE1, METAP1, NID1, PIGR, RET, SFRP1, TGFBI, WFIKKN1, WFIKKN2
Column: 42003_2024_6538_MOESM3_ESM.pdf-33-NAAA

Genes (17): CD109, CD48, CD5L, CNTN2, CNTN4, CNTN5, CST7, DLL4, FCER2, FCGR2A, FCGR2B, FCGR3B, FCN2, GFRA1, IGFBP7, LRIG3, SERPIND1
Column: 42003_2024_6538_MOESM3_ESM.pdf-34-TGFBI

Genes (22): ACY1, BMP1, CA6, CADM1, CSK, CTSV, ECM1, FETUB, IL17RD, KLK7, LRP8, LY9, LYN, MATN2, NTN4, PGLYRP1, REN, RGMB, SERPINA5, TFPI, THBS2, THBS4
Column: 42003_2024_6538_MOESM3_ESM.pdf-35-LRP8

Genes (27): AGT, BCAN, CA13, CAMK2D, CAT, CCL22, CPB2, CXCL12, CXCL6, EPHA1, FN1, FSTL3, GSK3A, GZMA, IBSP, IL15RA, IL17B, INSR, LYN, PDGFRB, POSTN, SELE, SERPINA4, TNFSF8, TPSB2, UFC1, XPNPEP1
Column: 42003_2024_6538_MOESM3_ESM.pdf-36-TPSB2

Genes (19): ADIPOQ, AHSG, BMP10, CASP3, CCL17, CHIT1, DKK1, DKK3, GNS, HGFAC, KDR, LGMN, LRPAP1, LY86, MASP1, PLG, PYY, SERPINA1, TEK
Column: 42003_2024_6538_MOESM3_ESM.pdf-37-CCL17

Genes (23): ACP1, BPI, C6, CA3, CST5, EPHA5, ESM1, FYN, KLKB1, MAPKAPK2, MDH1, NAGK, NTF3, PLAU, PLG, PPIA, PRDX1, SBDS, SELP, SERPINA3, TNC, TPT1, UBE2N
Column: 42003_2024_6538_MOESM3_ESM.pdf-38-ANGPTL4

Genes (26): AKR1A1, AKR7A2, BOC, CFH, CLEC1B, CRP, CST2, DAPK2, FER, ICAM1, IGF1R, IL33R, MMP2, NAPA, NME2, NSFL1C, NUDCD3, P4HB, PEBP1, PGD, SPHK1, SPON1, TF, TPI1, VTA1, YWHAG
Column: 42003_2024_6538_MOESM3_ESM.pdf-39-PLAU

Genes (20): BST1, C3, CDON, CHST15, CLEC11A, COLEC11, ENPP7, ENTPD5, FCRL3, FGF7, GDF15, MFGE8, MMP12, MST1, NCAM1, PCSK7, PRSS22, SERPING1, SLPI, SPARCL1
Column: 42003_2024_6538_MOESM3_ESM.pdf-40-GDF15

Genes (24): ADGRE2, AFM, ANG, CCL7, ENG, EPB41, EPHA2, F10, F5, FUT3, FUT5, GSN, ITIH4, KYNU, LPO, NTRK2, PDIA3, PLCG1, PLXNC1, SELL, SLITRK5, SMPDL3A, VEGFA, YWHAH
Column: 42003_2024_6538_MOESM3_ESM.pdf-41-ADGRE2

Genes (24): ANXA1, ANXA2, CA1, CAPG, CCL16, CDNF, CRK, CTSZ, DPT, DSC3, ERAP1, ESD, FGG, GP1BA, GPC5, GRN, GSTP1, HRG, LGALS3BP, MMP1, MMP13, PI3, SHBG, STC1
Column: 42003_2024_6538_MOESM3_ESM.pdf-42-GSTP1

Genes (27): ADSL, AK1, CD200R1, CD244, CD274, CD300C, CD55, EPHA10, EPHB6, FAP, ICOSLG, IL20RA, IL22RA2, IL23R, IL7R, JAG1, KIR2DL4, LILRB1, LILRB2, MAPK13, MAPK14, PLA2G7, PPA1, PRDX6, PRSS2, TNFAIP6, TNFRSF6B
Column: 42003_2024_6538_MOESM3_ESM.pdf-43-MAPK12

Genes (25): APOE, CCL11, CD200, F2, GCKR, HAVCR2, ICAM5, IL27RA, IMPDH1, NOTCH1, NOTCH3, PCSK9, PDE5A, PPID, PPIE, PPIF, RTN4R, S100A9, SCARF1, SEMA6B, SHC1, SLAMF6, TNFRSF19, UNC5C, VAV1
Column: 42003_2024_6538_MOESM3_ESM.pdf-44-RTN4R

Genes (22): ALCAM, ASGR1, CCL5, CNDP1, COLEC12, CPNE1, CST1, DDX19B, DLL1, FAS, FCN3, FOLH1, GAS1, GRB2, HS6ST1, IL1RN, LEPR, OMD, PRKCB, SEMA3E, SIRPA, TNFRSF21
Column: 42003_2024_6538_MOESM3_ESM.pdf-45-CPNE1

Genes (19): CD300A, EGF, FAM3B, FGFR1, FGL1, GREM2, MFNG, MINPP1, NRP1, PAM, PDIA5, PGLYRP2, RGMA, SEMA3G, SLAMF7, SPOCK2, TAFA5, TCN2, THSD1
Column: 42003_2024_6538_MOESM3_ESM.pdf-46-RGMA

Genes (26): ASIP, CBLN4, CLEC3B, COLGALT1, CRISPLD2, CRTAC1, CTRB1, CTRB2, ENDOU, F13B, GZMM, LEAP2, MFAP4, NTNG1, OBP2B, OLFM1, PF4V1, POFUT1, PRKCSH, PSG4, PSG7, RNASE4, RNASE6, SOD3, ST3GAL1, VASN
Column: 42003_2024_6538_MOESM3_ESM.pdf-47-CRTAC1

Genes (23): ACP6, ADA2, AFP, B3GLCT, BOLA3, C3, CLPS, CRHBP, CRIPTO, DMKN, EIF5A, FCRL1, HINT1, IL9, LIFR, PIP, PRCP, ROBO1, S100A12, SEMA4D, SPINK6, TNFSF12, TREML2
Column: 42003_2024_6538_MOESM3_ESM.pdf-48-IFNL3

Genes (24): ADAMTSL2, CCDC126, CCN5, CHRDL2, CPXM1, DLK1, FMOD, GUCA2B, HSP90B1, KLK10, MANBA, NECTIN2, NPNT, PCOLCE2, POMGNT2, PSAP, SCGB3A1, SIRPB1, TAPBPL, TLL1, TXNDC15, VIT, VWA1, XXYLT1
Column: 42003_2024_6538_MOESM3_ESM.pdf-49-PCOLCE2

Genes (20): ADGRF5, APOC3, ASPN, C1QL1, CFHR4, CPN2, FAM20A, FBLN1, GKN2, HAPLN4, INHBC, MMP19, OAF, PCYOX1, PILRA, PMEL, POGLUT1, PSG3, SEMA3C, TIMP4
Column: 42003_2024_6538_MOESM3_ESM.pdf-50-PILRA

Genes (26): ART4, CHST12, CNP, COLEC10, CPZ, DEFB1, DLK1, ENPP5, FCMR, FCRL6, GALNT3, IGFALS, IGLL1, IGLON5, KLK15, LINGO1, LRRC15, MGP, NCAM2, NDNF, NELL1, NPTX2, OPRPN, PNLIPRP1, SERPINA12, TRIL
Column: 42003_2024_6538_MOESM3_ESM.pdf-51-IGLON5

Genes (22): ALPG, ASPH, B3GAT3, CD72, CNTNAP2, DEFB1, GFRAL, HBZ, HS3ST3B1, IGSF8, LILRB5, LRP11, LRRTM2, MGAT2, NDST1, NTN1, PLOD2, SNX1, SNX8, ST3GAL6, ST8SIA6, WFDC5
Column: 42003_2024_6538_MOESM3_ESM.pdf-52-DEFB1

Genes (18): ADAM23, BTN3A1, CELA2A, DNAJB11, GP5, H6PD, IFNLR1, ITIH3, LILRA6, MATN4, MGAT4B, NEGR1, NFASC, POFUT3, RMDN1, SEMA7A, TMEM132C, VWA2
Column: 42003_2024_6538_MOESM3_ESM.pdf-53-LILRB5

Genes (26): APLP1, ATP1B2, B4GALT7, C1QTNF3, C1QTNF5, CHKB, CHST1, CHST11, COCH, CRELD1, FAM20B, FBP1, FREM2, GLCE, HTATIP2, IGFLR1, KNG1, LILRA5, LRRC32, MGAT4C, MYBPC1, NFU1, NPPB, RNASE1, SERPINA9, SH3BP2
Column: 42003_2024_6538_MOESM3_ESM.pdf-54-IFNLR1

Genes (19): ADAM22, ALPP, AMY1A, DNAJC30, ESAM, FAM151A, FJX1, GLTPD2, HP, MTIF3, PLEK, QPCT, ROR2, S100A7, SEMA6A, SPINT3, TMEM132A, TPST1, UGT1A6
Column: 42003_2024_6538_MOESM3_ESM.pdf-55-C1QTNF5

Genes (23): ART3, B3GNT2, COMP, CRTAM, CTSB, DNAJB12, ENTPD1, EPHB2, ERO1B, FAM177A1, GXYLT1, ITIH1, LIPN, LMAN2L, MANEA, MIF, MXRA7, PATE4, SCG3, SLAMF1, SPINK5, SPON2, TPST2
Column: 42003_2024_6538_MOESM3_ESM.pdf-56-GLTPD2

Genes (25): ADH4, APOH, ARSK, C11orf68, CHGB, DNAJC10, DPEP2, FUT8, GPNMB, HS3ST3A1, HYAL1, ICAM5, IRAG1, ITIH5, LILRA4, NOTUM, PEAR1, POGLUT3, PTPRJ, SIGLEC14, SPINK1, STX7, TMPO, TNFRSF11B, UXS1
Column: 42003_2024_6538_MOESM3_ESM.pdf-57-GXYLT1

Genes (24): CHGA, CTSH, DPP7, EFEMP1, FASN, GPNMB, GPX7, GRAMD1C, IGFBP2, LHB, MMP10, NCR1, NTM, OXT, PRDX3, PRSS57, PTPRU, QSOX2, RARRES1, RNASE2, RSPO3, RSPO4, TNFRSF1B, UST
Column: 42003_2024_6538_MOESM3_ESM.pdf-58-DPEP2

Genes (30): A4GALT, C1S, CA11, CACNA2D3, CHL1, CILP2, CLN5, DPEP1, EMILIN3, ENTPD6, ERLEC1, FAM171B, GALNT16, GPC1, GRAMD1C, HDGF, HNRNPAB, LILRA5, NEO1, NOG, PEAR1, PKDCC, PSAPL1, QPCTL, RRM2B, SCARF2, STIM1, TFRC, TMEM106B, TMEM132B
Column: 42003_2024_6538_MOESM3_ESM.pdf-59-OLFML3

Genes (23): BTNL8, CD14, CEMIP2, CHL1, COL15A1, ERAP2, FCRL4, GOLM1, HAVCR1, LCT, MAN1A2, MMP8, PCDH10, PENK, PGM1, PLXNA1, PRG3, RIPK2, SCUBE1, SERPINA11, SNTB1, THBS3, VTI1B
Column: 42003_2024_6538_MOESM3_ESM.pdf-60-CHL1

Genes (23): ABO, BPNT2, CTSF, CTSO, CXCL9, DSCAM, FAM3B, GLIPR1, IFNAR1, LGALS9, MAN2B2, MANF, NPTX1, PLXNB2, PPT1, SERPINF1, SIRPG, TAGLN2, TFF1, TFF2, TFPI2, TREM1, TWSG1
Column: 42003_2024_6538_MOESM3_ESM.pdf-61-PGM1

Genes (22): AZGP1, B3GNT8, C1RL, CBLN1, CPA4, CREG1, CRISP2, CXCL12, DLK2, FKBP2, FKBP7, FSTL4, IL2RB, ITIH2, MFAP2, NMB, PDGFD, PSG5, PSG9, TAC1, TREM1, WFDC1
Column: 42003_2024_6538_MOESM3_ESM.pdf-62-TREM1

Genes (23): BIN1, C4BPA, CHI3L2, CPM, CPQ, DSG2, EDDM3A, EDIL3, FAS, GAA, GGH, GZMK, LMAN2, LRRC4C, MANSC1, MANSC4, METTL24, NUDT9, PLA2G12B, PRPSAP1, PTK7, TPSAB1, TRABD2A
Column: 42003_2024_6538_MOESM3_ESM.pdf-63-DLK2

Genes (27): ACTN1, ADH1B, APEX1, ARHGDIB, B4GALT2, BRSK2, CCNH, CEL, DNAJA4, DNER, FHIT, GSTM3, IGDCC4, IGSF3, ISOC1, LAMC2, MMP16, NLGN2, NQO1, NQO2, PDGFRL, PIANP, SMAD1, SULT2A1, TIGIT, TIRAP, WARS1
Column: 42003_2024_6538_MOESM3_ESM.pdf-64-LAMC2

Genes (12): CDHR5, CRKL, DUSP28, DUT, FAM234B, GLO1, KRT1, LAG3, NPW, PPIL1, SPOCK3, XRCC4
Column: 42003_2024_6538_MOESM3_ESM.pdf-65-ALDOC

Paper: PMC11246481
